Paper: PMC12010653
Gene lists read by software from the paper's tables and supplementary files (Rummagene). Names were converted to human gene symbols, whatever the organism studied; row order is not kept.

Column: IANN_57_2490830.nxml-Table_1-TCDGs
Genes (32): ACAT1, ADGRF5, AQP1, BBOX1, CCNB1, CDK1, CXCL1, CXCL2, CYS1, DDC, GLYAT, HAO2, MDK, MTHFD2, NFKBIZ, NICOL1, NPR3, PDK4, PLPP1, PSAT1, PTTG1, RCAN2, RHOB, S100A11, SAA1, SGMS2, SH3BGRL3, SLC25A37, SULT1C4, TIMP1, TJP2, TSPAN7
